Gene lists read by software from the paper's tables and supplementary files (Rummagene). Names were converted to human gene symbols, whatever the organism studied; row order is not kept.

Genes (2123): F10, PTPRG, COPS5, PLXNA1, PSMD12, PPP2R5C, CBR1, RAB11FIP5, ERP29, RASA3, TSPAN3, EIF5A2, ELP1, EIF3H, TUBB, RPS21, RPL7, CDC42BPB, HSPD1, PANX1, ACSL4, PRSS23, H2BC3, CKB, CORO1C, H2AC14, COPB1, UNC45A, CARS1, RPS24, SIRPA, HSP90AB1, EIF3A, DNAJB2, RP2, RAB32, DNAJC7, CD82, CSNK1G1, MEDAG, TMOD3, SLC16A3, ATP2B1, VBP1, SMAD3, YWHAG, UPK1B, CAP1, DDTL, RIPOR1, HSD17B4, TSPAN13, VANGL1, EXT1, FAT1, GOT1, ACTN4, VPS26B, RASA2, GDI1, PPIE, EIF3G, CXCL8, EFEMP1, SORBS3, CAB39, DPYSL3, SPATA7, FERMT3, GET3, RPS17, TRMT112, STC2, NNMT, SUGT1, TNS3, GOLGA7, PPP3CA, PTPRF, PKHD1L1, ATP13A3, RNASE4, MANF, RPL6, FUBP1, PTPRK, SYAP1, CRYZ, SKIC2, RAP2C, SLC5A3, LOXL2, FSCN1, AP3D1, DNAJB1, SOD1, CLMP, RPS28, PIP, KIF5B, YWHAB, SH3GL2, WDFY1, CTSB, KIF3B, COPB2, SSR4, CMIP, MVB12A, RPL7A, DDX19A, TMED9, POSTN, CD81, CHL1, YWHAH, SNX6, STXBP1, CYB5R3, COL1A1, EXOC7, POR, ERGIC1, RALA, CNNM3, RAB14, EHD4, HADHB, CAVIN1, RACK1, PRMT1, ATP2C1, PSD3, YKT6, PLCD1, PDLIM5, ARPC3, HINT1, UAP1, ACTN1, TSPAN6, EVA1A, CNNM4, SLPI, PRPS1L1, TFRC, SULF2, SLC35F6, MMP15, GBE1, CDK2, RPL37A, RPS12, BHMT2, ARPC1A, RDX, STK24, PAPSS1, PTPN9, RAB10, LDHB, USP15, RPL23, ERO1A, ASMTL, DCTN4, CYC1, SLC16A4, ATL3, APOM, CLPTM1, GLIPR2, PPP2R5D, MEGF10, TF, EXOC8, SPON1, RND3, RPL37, ACTR3, EEF1B2, SRM, NAP1L4, TANC1, OSMR, AKR1C2, RAB7A, RNH1, ECPAS, TIMP3, TGM2, PPFIA4, BZW2, ERC1, SEPTIN10, PSMC1, PLEKHO2, ATP6V1G1, LOX, KNL1, AGRN, RAB22A, AHCYL2, HPRT1, CHMP4A, SRI, ATP2A2, FABP1, SSRP1, SMAD9, PCBP1, AKR7A2, ATAD3A, PDCD10, NUDT5, LYPLA1, UGDH, CTSC, CD44, RRAS, SLC39A8, SNX9, HMOX2, EIF3L, PHGDH, S100A10, RPL22, EZR, CA9, CFL2, GPX1, SH3KBP1, CCDC6, PDHA2, XPO7, OGDHL, SEC13, NEFL, TTYH3, CYBRD1, VPS4B, PACSIN3, HNRNPL, NID2, SERBP1, GALE, EPB41L1, SLK, PITRM1, MRPL12, RETREG3, ITGA6, DNAJB4, HSPB1, H2BC5, UBE2V1, DCXR, FHL2, NRBP1, H2AC4, EPHB2, MARCKS, IQGAP1, ACLY, ABRACL, COL12A1, RPS9, SUCLA2, PIK3CG, RAB23, EIF3D, NACA, MIF, JAK1, LLGL1, SRP72, COPS7B, LRRC8A, MYO1B, ATP11A, DYNC1LI2, CAPZA1, DCD, HAS1, SEPTIN7, RPS6, RNF126, HNRNPU, C2, TGFB1I1, HSPA4, CPNE1, SLC4A4, VAT1, SLC38A1, RPS23, SNX1, SLC12A7, AIMP2, ATP11C, XPOT, CLTA, HTRA1, ANXA2, TXNRD1, RETSAT, CCN2, SH3GL1, RPL31, MYLK, CAPG, NECTIN2, ITCH, SH3PXD2B, MASP2, ELAVL1, TRAP1, DMD, CYFIP1, CLEC11A, MAPK1IP1L, RPS27A, HSPA8, TPI1, CTNNB1, SLIT3, CARM1, RHOG, SEPTIN8, CCM2, PI4KA, DYNLT3, SLC39A6, CKAP5, TCP1, CLTC, PSMD7, TRIOBP, NAV1, MXRA5, FKBP3, HPCA, LDHA, IGF2R, TMEM63A, MOGS, EIF2S1, KIF1A, COL4A1, DAB2, DBN1, CTTN, TAF15, RAB21, HNRNPR, TUBA1A, ASPH, PGRMC2, H2AJ, RACGAP1, MYDGF, AP2A2, XPO1, TXNDC17, MT2A, CYB5B, USO1, RAB5C, ARPC5, TOLLIP, IST1, PXDN, GRB2, NPEPPS, NANS, PSMB6, MBP, ELOB, CD55, ARF4, ARPC4, ARL3, HUWE1, UQCRC1, RPLP1, PABPC1, AP1G1, HNRNPCL4, STX3, EIF3M, DDB1, RAP2B, WNT4, TSPAN14, IL1R1, CACYBP, A2M, PHB2, MYG1, CISD2, VPS18, TTN, NAPA, DCTN1, FLNC, PSMD11, RTCB, ACTA2, EXOC1, FARP1, EIF3E, DSG2, VPS29, PRMT5, YBX1, SDC4, GMPS, CD200, TMED10, C4A, RAB1A, CSNK1G3, TPM4, CSTB, GSTA2, GMPPB, NSF, TGFBI, RAB3D, RUVBL1, ATP1B3, ANO6, PLXNB2, GFPT1, SCRIB, BLVRA, KPNA4, ALDH1A3, RIC8A, ADAM10, MOV10, RAB43, BRK1, RPS18, NCEH1, BLMH, SBSN, HSPA6, GSTO1, FH, COLGALT1, ACTG1, ADRM1, RAB5A, NIPSNAP1, PON2, PAK4, RPL17, PLAT, PDCD6IP, DOCK7, GLS, PGK1, PPP2R5E, DAGLB, CSNK2B, TUBA3C, SLC7A2, UBE2L3, HEBP1, CLIC4, ACTA1, EPB41L3, IGFBP4, DIAPH1, CAPN2, KPNA1, STEAP4, KPNB1, BZW1, ENO1, TUBA1B, PPP1R12A, ATXN10, CAPRIN1, TMEM154, TUBG2, NRP1, HSP90B1, GPX8, PTGR1, EIF4A3, STUB1, PSMB3, SYPL1, PARK7, DBI, KCTD3, HPCAL1, UBE2M, GLIPR1, MYO6, CARHSP1, H2AC1, ADD3, RPS5, EIF3K, LRRFIP1, PPP2R5B, MAGED2, NINJ1, SERPING1, RAC1, NID1, CEMIP, HSPA5, EHD1, EMB, GART, MTOR, COL6A2, GNAQ, PGM2, PRDX6, PA2G4, UPK3B, CCT8, SAR1A, HNRNPK, FAU, TRIP6, SLC25A11, NME2, CHP1, FSIP2, RPL21, H1-5, TPM1, LRPPRC, SEMA3C, SND1, ROBO1, SNRPF, PRKCB, RPL10, HAPLN1, SNX18, ATP13A1, QDPR, GPRC5B, MT1B, VAMP3, EIF2S2, CNPY2, KTN1, PLXNB1, SPART, STX12, PLXNA2, PLEC, PGAM1, SLC4A7, CDCP1, KIF1C, SH3BGRL, EIF5A, UBA52, TXNL1, NAA10, TKT, ETF1, RPS26, COL6A3, H1-2, EXOC5, HNRNPA1L2, H1-4, AKT2, C4B, ANXA7, TWF2, DTNA, NUCB2, GJA1, NDUFA8, NEDD4L, EIF2B3, MPST, CA12, APOBEC3C, SERPINH1, BCAR1, CLU, FAM114A1, PDGFD, PIP4K2B, BST2, RAB18, PAPSS2, SLC20A1, PLCB1, YES1, SGTA, PLSCR3, PRNP, DNAJC5, EPHA3, STIP1, IVL, SEL1L, RHOA, RAB35, FAS, ACTR1B, CYBA, BCAP31, TGOLN2, ITGB6, COPS4, EEF1D, H2AC18, RBP4, LGALS3BP, BAG3, TOR1AIP2, RHOU, PSMC2, NOMO3, PHLDA1, PSMA5, PPP6C, WASF2, PSMB1, GNA11, PRKCSH, NFKB1, EIF6, CFL1, OGDH, ILK, MT1M, PBXIP1, LIN7C, CANX, RPL24, WASHC4, TSPAN8, GNAI2, PDE5A, SPTLC2, TEK, SCAMP1, RTN3, PAICS, UGGT1, IL1RAP, TUBB4B, MMP2, COL6A1, VPS4A, EIF2S3, IGF2BP3, UBB, FAM171B, SDHA, HARS1, ATP2B4, ROR2, ACTG2, STAT1, BMP1, MATN2, NECTIN3, TJP2, PSMB8, SCARB1, MDH1, JUP, CNOT12, EDIL3, EIF5B, TMSB4X, RPS20, SRP54, CCNY, NCSTN, DYNLRB2, RRAS2, SELENBP1, ALDH3B2, PFDN6, IPO5, H1-3, WDR1, TENM2, GALNT2, ARHGDIA, RPS8, AIDA, DDX6, AHCTF1, TAGLN, RAB6B, NEO1, BTF3, MTAP, RPS2, ACACA, BPNT1, TNIK, TAX1BP3, CCT4, MLEC, OSTC, SSR1, RPL30, SRGAP2, DCTN3, VAMP2, MDH2, AKAP12, PLOD1, STK38, LAMP1, KIF3A, PYGL, CTNNA1, PVR, GYS1, FRMD6, PSMD2, SNX3, SERPINB6, EIF1AX, AK1, PRDX3, SAR1B, IMMT, AP2A1, PTK2, HSD11B1, MARCKSL1, SNRNP70, EML2, STAT3, PAPPA, ATP7B, COL3A1, EPHB4, MAP2K3, TMSB10, TFPI, MATR3, CSDE1, CAND1, SBSPON, DLG1, PROCR, CALB2, COL4A2, SYNCRIP, RPL10A, CSRP1, MAPK1, ARL1, CCN1, PSMC6, H2AC7, NFKBIB, SNTB2, LGALS1, TMEM132A, ITGA4, NPLOC4, ACSL3, NAA50, RBMXL1, SMS, NOTCH2, RPL32, RAB3A, NECAP2, TUBG1, DNAJC13, HINT3, ATP5PO, ERBIN, NEGR1, H2AC6, MYH9, SLC44A1, P4HB, VPS35, CAP2, EIF3CL, EXOC6B, PEBP1, AHNAK2, ACAT1, ECHS1, JCHAIN, IGF2BP2, ADSL, CD151, SERPINE1, ITGB3, GLO1, IDH3B, TTLL12, SDF4, NDUFS3, PTGFRN, DYNLL1, LIMA1, SH3BGRL3, APEH, SLC16A7, ATP6V1H, ANXA6, PRKDC, MAP3K3, NHERF1, IMPA1, TRIP11, DARS1, COMT, GPC1, SNX17, SCAMP2, MCAM, TNFRSF10D, HK1, PARP4, RPL34, PIEZO1, ANXA4, H2AC20, ATP1A1, IGF2, RAB8B, NME1, PAFAH1B2, NT5E, FLOT2, NDUFS1, GFUS, CLIC1, CEMIP2, STAM, RPL27A, UQCRB, MYO1C, MYL3, EIF3F, CYSTM1, PPP1CB, CLIC3, SMARCC2, IGSF8, ARL8B, H2BC13, HLA-B, ALDH9A1, GNG2, VCAN, CHMP1B, CCT3, LPP, MARK2, CDC42, USP5, TNXB, TLN2, FMNL2, UBQLN2, ARCN1, B4GALT1, YWHAZ, PSMD8, TM9SF2, KLC2, AKR1A1, B2M, FUS, SDK2, EHD2, SLC25A5, CD59, FN1, NOMO1, PRDX2, LCN1, GSTA1, FAT4, DNASE1L1, NDUFA5, FDPS, AP1B1, MMP14, C12orf57, TPT1, SELENOF, RAB1B, COL5A2, UBE2V2, EIF1B, PCDHGB5, NAP1L1, JPT1, LMAN1, GIPC1, TENM3, H2AZ2, NSDHL, PSMA6, AHCY, JAGN1, PSMD13, ALDH1L1, ABI1, PPIB, BSG, EPS15L1, H2BC21, CXCL12, AP2B1, H2BC14, DDR2, SPCS2, SLC2A14, MICALL1, CCT5, SULT1A1, RAB11FIP1, THY1, LASP1, DLST, NAA15, DTNB, PSMD9, PLA2G4A, SNX27, MACF1, RANGAP1, LPXN, MYADM, TMEM245, TUBA1C, PDIA3, RPL13, TAOK1, PGM3, BANF1, SEC14L2, VNN1, WDR77, C1S, FAM177A1, TNC, FHL1, KATNAL2, COPA, AHNAK, DTYMK, S100A6, ABCE1, STX2, DOCK5, CASK, CEP164, SLC12A2, QSOX1, RABGGTB, RPL35A, ATOH1, MRC2, DECR1, FAM120A, TNFRSF1A, SNAP23, RPL12, AHCYL1, EPHA2, MRGPRF, DPP4, EFNB2, LAP3, ZYX, CCT7, EIF3J, RPL36, CD38, ATP5MK, MAP3K21, CXADR, EPS8L2, BOLA2, TUBB2B, OAT, LAMA5, H2BC9, RAB12, STRA6, VCP, HSPE1, WWP1, PCBP3, SLCO3A1, LAMTOR1, VDAC2, COX4I1, BTN2A1, ALDH1A2, QPRT, FTH1, LRRC57, GNAS, RHBDF1, AP2S1, CD9, AGL, RPL5, RPL8, RPL14, TOM1, LTBR, CPM, CDC42BPA, GNA13, PSMB7, ARHGAP17, CS, HMGCS1, USP14, NAGK, TBC1D2, GMFB, ABCC1, NDRG1, MPP2, PCOLCE, KIFBP, MAGT1, PTK7, MYCT1, RANBP1, RAPH1, ETFA, ERP44, GSPT1, HYCC1, RPS10, ESYT1, CHMP6, AKR1C1, TBC1D10B, HSD17B11, CHMP4B, NRDC, CYCS, AGPS, GNAI1, PSEN1, TXNDC5, CHCHD3, CORO1A, PSMD14, MYL12B, SH2D4A, AP2M1, TLN1, FLRT3, HSPG2, MT1G, PSMA4, F9, MAP2K1, WARS1, MAP1B, PHB1, CYP2S1, PRDX1, MDK, RPS29, GSR, GSTP1, HSP90AA1, GPC6, FETUB, COX6A1, ARHGAP1, RPL18A, RECK, ANXA10, RPL36A, RPS7, APOB, NF2, SLC2A5, DDX3Y, DPP3, MYO5A, ZNRD2, PSAP, NSFL1C, FLNB, SLC3A2, CIAO1, RTRAF, TIMP1, SLC4A2, EIF4G1, HNRNPM, TMEM43, DYNC1I2, FBLN2, PTGS2, PRDX5, H2AC11, PDCD5, TNPO1, MAT1A, CYRIB, RPS27, SERPINB2, ATP6V0A1, RBMXL2, VDAC1, CD63, TBCA, CNN2, SRC, COPS2, RPLP2, CADM3, RABGGTA, NRAS, PAFAH1B1, DNAJA1, UBTD1, IL6ST, RPLP0, S100A16, GBP1, C1R, PGM1, HDLBP, MVP, LRRC59, PRDX4, LDLR, ATP6V1E2, TARS1, PFAS, GALK1, LRRC47, ARHGEF7, PFKP, PNP, GNB1, PSMA7, RPL3, ACOT7, C1QBP, UROD, STX7, PACSIN2, MYOD1, HEG1, EEF1A1, CUTA, SDC2, COX7C, CUL3, UCHL1, SULT1C2, ADH5, PCYOX1, IPO9, PKP2, FAM171A1, RARRES1, TBCB, PFKM, MTHFD1, GIT2, STX16, S100A9, AP3B1, P4HA2, TPM3, EIF4A1, STK39, G6PD, ARHGEF2, RBMXL3, OXSR1, SLC5A6, ANPEP, ATP6V1B2, H2BC12L, MOB1A, UBR4, HTRA3, ART4, ANTXR1, GSDME, GCN1, TFPI2, RBX1, CNDP2, CKAP4, COMP, PDHA1, RUVBL2, FAH, TUBA4A, CD109, DHRS7, INPP5A, ANGPTL4, LAMP2, GRPEL1, EIF4E, CDH13, ERLIN2, SCP2, SH3GLB1, SEC23A, UCHL3, SPTAN1, SFXN1, ATRN, HSD17B10, FKBP11, ZC3H6, MOB1B, SLC7A5, EGFR, PSMA8, ADGRE2, PPFIBP1, GAPDH, OLA1, ANXA8L1, HNRNPH1, FLII, ANKRD50, TCIRG1, PSME1, BAG2, RPN2, ALDH3A2, C1QTNF3, HSPA2, C8B, MPZL1, STRAP, YBX3, DYNLL2, FABP5, PFDN1, DLD, CAV2, HNRNPH2, DIRAS3, SEC22B, ULBP3, ANXA11, SEC24C, PGLS, PICALM, NUCLEOLIN, SFT2D2, PLIN3, ZDHHC5, GPX3, PSAT1, RAB31, ANXA13, ATP5PF, RAD23A, GDI2, CCNYL1, AIMP1, RTN4, RAB2A, FERMT2, COTL1, TSPYL2, CALR, F11, PSMD3, LRRC7, IDH3A, PKM, PDCD1LG2, MME, SEC23IP, STXBP3, DNAJB11, GMPPA, USP9Y, PCDH10, PPFIA3, ENG, IGFBP5, NPR2, CNNM2, IARS1, ALDOC, CADM1, AKR1B1, HK2, NFASC, DDX3X, RAB3GAP1, CDC50A, PRPS1, OSBP, ACTC1, STK10, SEC31A, COPG1, RALB, APRT, CAT, FBN1, LRRC8E, TMX1, RFTN1, FKBP1A, PRKAR1A, PDXK, PIP4K2A, LAMTOR5, PSMC5, GLUD1, PPME1, PYGB, HM13, ME1, ACTR2, ABCF2, MT1F, DDX5, GRHPR, ADGRL2, TES, PALM2AKAP2, NUCB1, DMBT1, FMNL3, LGALS3, DHCR7, CNP, TINAGL1, GANAB, RPL26, MAP4, RPS11, CDH2, PIP4K2C, LHFPL2, PPP2R1A, RPS6KA3, ISG15, TP53I3, ABCF1, F3, EPHX1, ITGB5, CCDC124, RPL13A, PYCR1, ATP6V1E1, RPS4X, CAD, PXN, PSMA1, PPP1CC, SFXN3, NOMO2, ASNS, GIT1, RAB13, SCAMP4, LRRC1, LMAN2, DYNLT1, EIF2S3B, BICD2, GLUD2, MAST3, SFPQ, EXOC2, PTPA, RPS13, MAP2K6, FASN, EIF5AL1, HSPA1B, GNB4, HLA-G, DIP2B, RPL23A, ATP5PB, PTGIS, TAP1, TJP1, TPBG, RAB11A, PALM, IMPDH1, THBS1, LRRC8C, ANKFY1, H2BC26, FADS2, EEF2, CSNK2A1, RPL29, MYL6, TAOK3, PLAA, DDX17, EIF1AY, KRAS, COL5A1, PDIA6, WLS, SSBP1, MYO1E, RPN1, ANXA8, LNPEP, SLC16A1, LRRN4, H3-5, ARL8A, PSMC3, CAPZA2, RAI14, SERINC1, LYN, CTNNA2, ANTXR2, DDOST, SRP14, BAIAP2, LRPAP1, CRTAP, PCDH7, CALU, COLEC10, PFN2, IDH1, CTPS1, COX7A2, PRKAA1, NDRG3, SMAD2, ASS1, TGFBR2, CDH11, VIM, RAB34, DHX9, LAMA4, BCAT1, CAPNS1, PTP4A2, CD47, CD40, MAPRE1, ATP5PD, NARS1, EEF1G, KIRREL1, NHSL3, EIF2B5, TUBB8, THBS2, C5orf58, ACTR1A, CACNA2D1, HLA-C, RNPEP, DDX19B, CARMIL1, CDK3, ASPN, MAPKAP1, NEDD8, CCT6A, SLC6A8, PTX3, GSTM2, ALCAM, NIBAN2, MMGT1, STC1, RRM1, FAM162A, ITGAV, MAPRE2, HACD3, TSPAN5, ABCC4, MAP4K4, GPRC5A, RPL4, PHPT1, MAT2A, SLC25A6, ME2, BST1, ABCA1, GNG5, SPCS3, ITGA1, AIFM2, SRP68, COX5B, RARS1, PCBP2, DCUN1D3, RAC2, DDT, MARK3, VASP, GGT5, TRIP13, ELOC, PABPC3, CLTB, NAXE, ITGA2, SET, PSME2, PRPS2, NQO1, KARS1, ITGA3, BHMT, TUBB2A, H2AZ1, VKORC1, SPP2, RDH11, SH3BP4, MTCH2, RBMX, H2BC11, GSPT2, TMCO1, P3H1, RAP1B, RAB2B, EPB41, JAM3, FKBP4, G3BP1, GNAI3, SCARB2, NMT1, ENAH, PLP2, LARS1, AP3M1, VPS16, KLC1, PRKAR2A, SLC2A3, UBE2N, TSPO, GPI, PITPNB, COPZ1, AFDN, PFN1, SLC39A10, RPL19, ATIC, LXN, RAB27A, ADAM9, KYNU, SBDS, OTUB1, NRP2, UBL5, LANCL1, EBF2, NCS1, SRPRB, PTBP1, SDF2L1, TMX4, ACP1, RPS16, SCRN1, CPNE3, NIPSNAP3A, CPA4, EIF3B, STX4, RPL38, COMMD4, RSU1, STON1, DPYSL2, VAPB, TRAPPC3, DNAJC3, SULF1, RPS15, HNRNPF, F11R, EPHA5, EIF5, APOC3, AIM2, ATP1B1, RAB27B, SLC38A2, MIEN1, CZIB, PDGFRB, FMOD, EHD3, MYL1, FPR1, KIF1B, EXOC4, KPNA3, PABPC4, PSMA2, PSMD5, HAS2, LAMB1, FGG, DKK1, EXOC3, RAB11B, PTPRJ, VARS1, PLCB3, ELMO3, PLOD2, ATP6V1A, NTN4, USP9X, CAVIN2, DNAH8, SNX2, STMN1, TPD52L2, PSMB4, TSN, SLC7A11, CAPN1, RAC3, M6PR, PCNA, IGFBP7, VASN, NOTCH3, TOM1L2, NUTF2, PLOD3, SQSTM1, UTRN, MFGE8, ATP6V1F, CXCL6, SPRYD7, RPS3A, PTPRM, HRH1, FLOT1, PHLDA3, RAB5B, HSD17B12, CHMP3, L3HYPDH, UBE2K, RPS15A, STK26, SPTBN1, ARPC2, ATP5MG, H2AC12, TMBIM1, HSPA9, NHLRC2, SSR3, GLRX3, SOD2, DCTN2, SUCLG2, CD58, H2BC15, BCAM, SLC22A3, SLC25A1, GCLM, ADPGK, HBA1, SEC16A, PSMC4, EFNB1, COL18A1, PRKCA, CEP250, SLC1A5, SLC12A4, HNRNPA1, ZMPSTE24, ERH, NEK7, MYO1D, ITIH4, ZC3HAV1, MYOF, RRBP1, HYOU1, CD46, MXRA7, SLC25A13, VCL, SLC39A14, RPL18, RHOB, PPP1CA, CRISPLD2, RPL28, RAB8A, ATP5MF, PSMD1, EIF3C, ICAM1, MYO9B, NPM1, EIF1, ALDH3B1, ARF1, VTN, H3-4, BTN2A2, IL17RA, SLC25A3, NUDCD1, SEPTIN9, RAD23B, HSPH1, PARVB, MT1X, HGD, BASP1, KPNA2, DCBLD2, HADHA, TUBB3, PTPN12, EFR3A, SEPTIN11, FRMD8, KLK8, MTPN, APOL2, HNRNPA2B1, SHMT2, H2AC25, MYRF, FAP, PIP5K1C, CD276, PPP3R1, PARVA, KIF23, NDC80, TUBA3E, THBD, CYFIP2, METAP1, FLNA, MFAP2, SLC9A1, UQCRC2, CAV1, F13A1, SEC24D, COPS3, AARS1, CSNK2A3, ESYT2, PI16, FKBP5, H2BC18, DDX1, TNFAIP2, PPP1R7, RPL35, ATP6V0D1, SLC6A15, SLC30A1, NUMB, DNAJA2, IDE, CD99, CLDND1, IGFBP2, HMGB1, CRIP2, VPS26A, TBCE, ANXA1, EPB41L2, SEPTIN6, FSTL1, PTP4A1, MELTF, PTGES, AHSA1, LETM1, APMAP, DUSP3, H3C1, TPP2, HSPA1A, PLS3, PRR9, TNS1, STOM, UBQLN1, ANXA5, S100A11, EIF4H, FTL, DYNC1LI1, RHOC, ERBB2, CLDN11, SUCLG1, PFDN2, CD99L2, ARL6IP5, MYH10, RPL9, MAOA, DBNL, SGPL1, H2BC17, CYBC1, RAP1A, ARPC5L, APP, RPL27, BICD1, IKBIP, GSTM3, ARF6, SLC44A2, GNB2, PPP4R1, REEP5, SACM1L, TM9SF3, CORO1B, HRAS, HSBP1, H2AX, COPE, ACO2, GPRC5C, NCKAP1, ABI2, COL4A5, TMED5, EIF4A2, MASP1, HLA-A, SPARC, CDK1, PEA15, MYO10, FKBP10, SRPX, CALD1, H2BC12, IMPDH2, CCT2, SLC16A2, PDCD6, IDI1, EEF1E1, ATP5F1C, GPS1, TALDO1, SETSIP, HNRNPC, DSTN, HNRNPCL2, SUSD2, RHBDF2, SEC62, FBLIM1, DYNC1H1, STOML2, MGST1, RPL26L1, RPL15, ANXA3, CUL4B, PPFIA1, COL1A2, TBC1D10A, RPS25, TECR, PDIA4, P4HA1, WASF3, RELN, GLRX, PGD, PSMD4, TMX3, TMED2, MEAK7, PLAUR, RABGAP1, NUDC, CERS2, PCMT1, ALDH18A1, GFPT2, MYL12A, EPB41L5, CTNND1, IL18, SDCBP, GSK3B, YWHAE, CDC37, IDH2, GYG1, WNT5A, STT3A, SCAMP3, ATP8B3, PTPN1, ARHGAP18, LTA4H, HNRNPCL3, FAM234A, PPFIA2, PDAP1, CMPK1, GNG12, RCN1, TMEM33, OMD, KDR, ETFB, ITGA5, ATP5F1A, HGS, YARS1, LAMA2, PGRMC1, PSMD6, ADD1, ALDH2, PPA1, PURA, RTN1, TXLNA, KRT18, TXN, DNM2, RPSA, PSMB2, PCDHGC3, IPO7, PDGFRA, THBS3, TSPAN4, LIMS1, PTPN11, SULT1E1, CSE1L, ADK, NBEA, RPS3, UBA6, STXBP2, LRP1, CD14, PLEK, PSMD10, EVA1B, PTRH2, MYL9, PACS1, LAMC1, PTGS1, HNRNPD, TMEM109, RAP1GDS1, PGAM2, UGP2, PSMA3, KIDINS220, ARPC1B, ATP6V0D2, HP, RPS14, TNFRSF12A, ESD, TSPAN18, EIF4B, TSG101, S100A13, ST13, PURB, ATP5F1B, RABGAP1L, TM4SF1, UBE2NL, SDF2, SULT1A2, FARSB, ADAM17, RELL1, ARF5, VAMP8, DYNLRB1, OTULINL, AP1M1, SERPINE2, SLC7A1, RPL11, EPRS1, RPS27L, TSPAN9, MGRN1, ALDH3A1, ALDOA, PSMB5, LMNA, ACADVL, ARF3, SLC2A1, RPS19, LRRC8D, AADAC, ITGB1, MBOAT7, UBA1, MCFD2, H4C1, RPL36AL, YWHAQ, MAP2K2, TIMP2, ACO1, CAPZB, NEFM, LYPLA2, XRCC6, PFKL, TMED7, RAB6A, SLC22A8, RHEB, ITPA, PTPRA, PPP2R2A, PALLD, NAPG, MSN, CAPN5, PEF1, THBS4, ACTB, CALHM5, SKP1, TAGLN2, DNM1L, HNRNPCL1, TWF1, SEC61B, SQOR, VAPA, ELMO2, SUMF2, TUFM, PIP5K1A, FKBP2, SRGAP1, HPR, TUBB6, GLG1, C3, PIN1, NDUFA7, NPTN, EIF2B2, H3C15, PPP2CA, XPNPEP1, EIF3I, NAMPT, UBC, TNFRSF10B, ARL6IP1, LAMB2, PAK2, APLP2, DAG1, PTGES3, TG
Column: thnov09p6601s1.xlsx-Table_S6-Protein
Caption: Supplementary figures and tables  Click here for additional data file

Genes (46): CLEC1B, STAT3, STAT6, WNK3, RAC3, IL1A, PLCG1, CSK, IL36A, DKK1, MAPK14, CTSZ, CAT, FGG, RET, LCK, NAGK, GSTP1, SEMA5A, MMP16, CAMK2B, REG1A, CA13, PRSS22, MYBPC1, TNFAIP6, CAMK2D, CAMK2A, CNTN2, SERPINE2, CCL13, CA4, FAS, STK17B, HSPA1A, KLK3, CPB2, BCAM, DSG1, IL18R1, LAMA1, PLXNB2, CHRDL1, CLIC1, TAGLN2, CAPG
Column: thnov09p6601.nxml--Protein
Caption: Short-term survivors are patients with relapsed cancer within **2**  Top 50 proteins associated with RFS of HGSC patients. q: best-fit quantile for dichotomization of samples; p: logrank p-value; HR: hazard ratioHSPA1ABCAMDKK1TNFAIP6LCKMYBPC1LAMA1PRSS22CTSZMAPK14MMP16IL1AGSTP1RETCAPGIL36ACHRDL1CA4TAGLN2STK17BCCL13CAMK2DCAMK2BSEMA5APLXNB2CLIC1STAT6NOVCSKFibrinogenFGGCNTN2CATSERPINE2IL18R1RAC3NAGKKLK3FN1.4PLCG1CLEC1BSTAT3FASCAMK2AFN1.3DSG1CA13WNK3REG1ACPB2

Paper: PMC6771240 (part 2 of 2)
